Paper: PMC4909762
Source: Rummagene, which extracts columns of genes from supplementary tables. Genes are given as human symbols even where the study used another organism, and not in the table's order.

Column: fnagi-08-00144.nxml--Phase_I_metabolism
Caption: Protein binding could represent an important site of interaction (Table **1**)  Pharmacokinetics of selected opioidsCYP3ACYP2D6CYP2C9CYP2C19CYP3A4CYP2C8
Genes (4): CYP2C9, CYP2D6, CYP2C19, CYP3A4
